Paper: PMC7461825
Source: Rummagene, which extracts columns of genes from supplementary tables. Genes are given as human symbols even where the study used another organism, and not in the table's order.

Column: fimmu-11-01757.nxml--Gene
Caption: tumor proliferation, mediating tumor cell apoptosis, inducing tumor metastasis, and promoting tumor tissue edema (**Table 3**)  Role of pentraxins in the control of various tumorsPTX3NPTX1NPTX2CRPNPTXRSAP
Genes (5): NPTX2, CRP, NPTX1, PTX3, NPTXR
